Gene lists read by software from the paper's tables and supplementary files (Rummagene). Names were converted to human gene symbols, whatever the organism studied; row order is not kept.

Genes (311): KRTAP4-11 IRGC PPP1R26 EFNB3 CD151 CLEC4C GAD2 CFAP58 PPP1R3G SEMA3C SLC35D2 GPR119 SYT3 CDX2 MAL2 MSTN SDR9C7 AADACL3 HGF GARIN5B MBOAT1 GOLIM4 LIMS4 LMCD1 MRPL16 GC PYDC2 RD3 TERB1 STRC RGS18 ENTPD1 ADAMTS14 ERLIN1 IL36R CRB1 TKTL2 HEATR5B GPRIN2 SULF1 TFEC NPFFR1 DPY19L2 ECI1 CCDC181 HMOX1 ABCC11 ST7 ALOXE3 SOST DCSTAMP OR10AD1 MGAT4D AMY1C TTC6 CDH5 TMEM253 HAO1 SLC22A12 CAMK1 SIGLEC1 USP17L11 WRAP73 MBD3L1 CD207 TWF2 BDKRB1 ARPC1B TRIM47 MUC2 MON1A SLC7A7 AQP8 RNF183 CABS1 EPGN IGDCC4 STON2 RAB3B C10orf71 IDH1 FRG2B OR1E1 SPINK2 PAX9 LAMA3 PLXNA4 DAO THBD PRND SLC10A2 KNDC1 TTPA CD14 KRTAP10-2 MUC7 ASB5 SPIRE1 ABCA6 SERPINB2 SORCS2 EPHA6 DEPDC7 GPR87 NAGA DCAF4L2 C4BPB SHROOM1 TRAPPC5 DGKK OR7C2 NRIP3 TH PIWIL4 FES SUCNR1 PVR AMBN IFI30 IGFBP2 NLRP3 SYNGR2 LGI4 ENDOU CIMAP3 KIFC3 GRIN2A FBXW5 EFNA5 HYAL2 SH3TC2 RAP2B MCAM TAFA4 OR1D2 ANGPT1 RAC1 USP17L13 KRT28 PROKR1 LMO2 ARHGEF15 SACK1B BRS3 RAB7B GPRC6A CAV1 TINAGL1 PARM1 NOTCH3 PLD5 ASIC5 MSC AMY1B KLK15 TRPA1 SCEL CPO NEXMIF PLA2G5 NAV2 RLN2 HTR1E SPHK1 PPM1J HRG RNASE6 H4C7 NID1 PDZD8 CCDC40 AGAP3 CYS1 ECEL1 SLC17A1 AMY1A ANXA6 WNT8A MISP SMR3B ZNF697 INHBE CXorf58 CISH CALHM3 RNF157 EDDM3B TSTD1 DOK2 ANGPTL5 ARNT2 GUSB SH2D6 GPR37 LRMDA ZG16 ZNF716 PCED1B TNFSF9 CD68 OR9G1 AIFM3 OR2T27 CEP85L OPN4 GALR3 LIMS1 CAV2 CAMKK2 SPATA22 SCIN CLEC9A SLC1A3 LRRC3C TAT DNAH7 OR1E2 SIGLEC11 USP17L18 HRH1 KCNH4 DAGLA ZNF438 OR4M2 GLI2 DNAH2 NXPH3 CCDC187 SLC52A3 M6PR CSN3 TMEM38A PLA2G4D KCNJ6 DSPP AKAP3 GLB1 SLC19A2 SSC4D SUSD1 MCIDAS OR14C36 B4GALNT4 OR2M7 TNN CIMAP1C MUC3A EPB41L1 IRX4 FUT3 ADAM28 TPPP3 PLXNB3 CPA4 MYL7 GSDMC FXYD7 GUCY2D EDDM3A NMNAT2 UTS2R PRR23C VSX2 CYP2C9 CORO1B PAK6 CYBRD1 ORAI1 CGNL1 PTK6 WNT5B PIGR FAM110D PLA2G7 USP26 LOX POGLUT2 GNS CFD LDB3 SRARP DMBX1 CACNA1C IL11 ABCG5 SV2C KLF17 CHST3 CDH22 MIPOL1 GPR15LG PRRT2 APOL4 ATP8B4 RPL18 CARTPT TMEM45B SIGLECL1 VSIG4 OR13J1 RNASE1 MYL9 GJA3 WNT9B TRIM51 PCYT2 PLOD3 CFHR1 KCNA7 PHLDB3 RXFP2
Column: 40348_2025_210_MOESM2_ESM.xlsx-Additional_File_1_f-Unnamed_1

Paper: PMC12597855
